Paper: PMC4819840
Gene lists read by software from the paper's tables and supplementary files (Rummagene). Names were converted to human gene symbols, whatever the organism studied; row order is not kept.

Column: ibmk-20-572.nxml--Accession_No
Caption: membrane proteins with other organellar distributions were also subdivided according to their subcellular localisations (**Table 2**)  Subcellular distribution of membrane proteins in the hydrophobic pool identified in equine articular chondrocytes based on GO annotationsRAB7AVAMP3RAB101433TMPRDSTX7RB11BRAB14VAMP5SCRB2CHMP6PRAF2GLCMRAB1ARAB1BRAB2ATMED2TMED5TMED9TMEDAPGRC1PGRC2TMED4GRP78SSRDSURF4LMAN2CALXBAP31IF5A1VAPASC22BPRAF3CP51AGOGA1gi|338721361COX5AATPBATPAATPDBAXCOX41CPSMPHB2COX5BCOX2gi|558166747SYNE1TMEM109PPIACCPG1
Genes (30): ARL6IP5, BAX, BCAP31, CCPG1, CHMP6, COX5A, COX5B, HSPA5, LMAN2, MT-CO2, PHB2, PPIA, PRAF2, RAB10, RAB14, RAB1A, RAB1B, RAB2A, RAB7A, STX7, SURF4, SYNE1, TMED2, TMED4, TMED5, TMED9, TMEM109, VAMP3, VAMP5, VAPA
